Source: Rummagene, which extracts columns of genes from supplementary tables. Genes are given as human symbols even where the study used another organism, and not in the table's order.

Genes (5): BAG6, CLIC1, PRB3, GPANK1, C6orf47
Column: pone.0287569.s001.pdf-2-G4; pone.0287569.s001.pdf-11-G1

Paper: PMC10810472
